Paper: PMC9784226
Source: Rummagene, which extracts columns of genes from supplementary tables. Genes are given as human symbols even where the study used another organism, and not in the table's order.

Column: 12890_2022_2286_MOESM1_ESM.docx-2-FADS2
Caption: of individuals with LUAD were extracted from the TCGA database (522 patients). There were 5**1**  Additional file 1. Table S1: Clinical information of patients with LUAD from TCGA cohort (n = 513). Table S2: Clinical information of patients with LUAD from GSE31210 cohort (n = 226). Table S3: The gene symbol of 309 fatty acid-related genes. Table S4: Details of five genes for constructing the prognostic risk score model. Figure S1: The expression levels of five model genes. (A, F) LDHA; (B, G) ALDOA; (C, H) CYP4B1; (D, I) DPEP2; (E, J) HPGDS
Genes (51): AADAT ACAA2 ACADVL ACBD4 ACBD5 ACBD6 ACOT1 ACSBG1 ACSF3 ADH1A ADIPOR2 ALDH2 ALOX15B ALOXE3 AWAT1 CA6 CBR1 CD1D CD36 CEL CYP2C9 CYP4A22 CYP4F8 DLD DPEP3 EHHADH ELOVL2 ENO3 ERP29 GPX1 HACD1 HPGD HSD17B3 HSD17B4 MAOA MDH1 MORC2 PDHA1 PECR PON1 PPT2 PRDX6 PRKAG2 PTGES PTGES2 RAP1GDS1 SDHA SDHC SLC25A1 TP53INP2 UBE2L6

Column: 12890_2022_2286_MOESM1_ESM.docx-2-ACACA
Genes (51): ABCC1 ABCD1 ACAA1 ACOT7 ACOT8 ACOT9 ACSL3 ACSM6 ADH4 ADH5 ALDH1A1 ALDH1B1 ALOX15 CA4 CPOX CYP1B1 CYP2U1 CYP4F22 DHCR24 FAAH FABP2 FADS1 GLUL GPD1 HACD2 HACD4 HADHA HCCS HMGCS2 HSD17B11 HSPH1 HTD2 IDH1 IDH3G KMT5A MECR MID1IP1 MIX23 NCAPH2 NTHL1 OLAH OSTC PHYH PPARD PRKAA2 PRKAB2 PTGDS PTGR1 SDHD SUCLA2 UROD

Column: 12890_2022_2286_MOESM1_ESM.docx-2-CYP2C8
Genes (51): ACADS ACOT11 ACOX3 ACOXL ACSBG2 ACSF2 ADH1C AKR1C3 ALDH3A1 AMACR BLVRA BMPR1B CBR3 CPT1B CRYZ CYP1A2 CYP2J2 CYP8B1 DPEP1 ECH1 ECI1 ELOVL3 EPHX1 FABP1 FASN GAD2 GCDH GGT5 GPX2 HSD17B8 LTA4H MCEE ME1 NDUFAB1 PCCA PCTP PDHB PON3 PTGES3 PTGR2 PTGS1 RXRA S100A10 SCD5 SUCLG2 TBXAS1 TDO2 THEM4 THEM5 THRSP YWHAH

Column: 12890_2022_2286_MOESM1_ESM.docx-2-CYP4F3
Genes (50): ACAD10 ACADM ACADSB ACAT1 ACAT2 ACBD7 ACOT13 ACSL1 ACSM3 ACSS1 ADH6 ALAD ALOX5 ALOX5AP AOC3 CA2 CBR4 CIDEA CPT1A CRAT CROT CYP2C19 ECHS1 ELOVL1 ELOVL4 ETFDH FAAH2 FH FMO1 G0S2 GABARAPL1 GGT1 GPX4 GRHPR GSTZ1 HACD3 HADH HADHB IDH3B LDHA MAPKAPK2 MCAT NSDHL ODC1 PLA2G4A PTS RDH11 SCP2 TECRL UROS

Column: 12890_2022_2286_MOESM1_ESM.docx-2-AUH
Genes (49): ACLY ACO2 ACOT2 ACOT4 ACOT6 ACSL5 ADSL ALDOA ALOX12B APEX1 BPHL CYP4B1 D2HGDH DLST DPEP2 ECI2 ELOVL5 ELOVL6 EPHX2 H2AZ1 HAO2 HMGCS1 HPGDS HSD17B10 HSD17B12 HSD17B7 HSDL2 MDH2 METAP1 MIF MMUT NUDT19 NUDT7 PCCB PON2 PPT1 PSME1 PTGS2 PTPRG RDH16 RETSAT SCD SERINC1 SLC22A5 SLC27A3 SMS TECR UGDH VNN1

Column: 12890_2022_2286_MOESM1_ESM.docx-2-PRXL2B
Genes (50): ACACB ACAD11 ACADL ACOT12 ACOX1 ACOX2 ACSL4 ACSL6 ADH1B ADH7 ALDH3A2 ALDH7A1 ALDH9A1 ALOX12 AQP7 BCKDHB CPT1C CPT2 CYP1A1 CYP4A11 CYP4F11 CYP4F2 DBI DECR1 DECR2 ELOVL7 ENO2 GAPDHS GPD2 HACL1 HIBCH HMGCL HSP90AA1 IDI1 IL4I1 INMT LGALS1 LTC4S MGLL MLYCD MMAA NBN PCBD1 PPARA PTGIS REEP6 SLC25A17 SLC25A20 SLC27A2 SUCLG1

Column: 12890_2022_2286_MOESM1_ESM.docx-3-Gene; 12890_2022_2286_MOESM1_ESM.docx-3-Ensemble_ID
Genes (5): ALDOA CYP4B1 DPEP2 HPGDS LDHA
